Paper: PMC3386613
Gene lists read by software from the paper's tables and supplementary files (Rummagene). Names were converted to human gene symbols, whatever the organism studied; row order is not kept.

Column: v1.xml-Table_3-EntrezGeneName
Genes (32): CAST RAN FASLG EZR PGF CYP26B1 TPM1 KCNJ6 MGMT HPCA CCL5 NR1H4 IAPP GHR GZMM KDR MS4A2 EFNB1 PSIP1 PROC EIF3H CD8A ECEL1 EIF4E GRIA2 AGT MMP2 SLC1A2 PTH1R DPYD VTN MASP1
